Paper: PMC8144512
Source: Rummagene, which extracts columns of genes from supplementary tables. Genes are given as human symbols even where the study used another organism, and not in the table's order.

Column: Table_2.DOCX-0-Antibodies
Caption: (BSA) for 90 min, and they were incubated with primary antibodies as shown in **Supplementary Table 2**  Click here for additional data file
Genes (5): GATA4, GDNF, KITLG, SOX9, WT1

Column: Table_1.DOCX-0-Genes
Caption: 9 (SOX9), AR, and FGF2, and the sequences of those genes were shown in **Supplementary Table 1**  Click here for additional data file
Genes (10): AR, FGF2, FSHR, GAPDH, GATA4, GDNF, KITLG, SGK3, SOX9, WT1
